Paper: PMC10255081
Source: Rummagene, which extracts columns of genes from supplementary tables. Genes are given as human symbols even where the study used another organism, and not in the table's order.

Column: bmjopen-2022-067366supp001.pdf-4-Unnamed_0
Genes (6): RPS26, RPS29, RPS27, HTR1E, RPS28, FAU

Column: bmjopen-2022-067366supp001.pdf-5-S25
Genes (9): RPS16, RPS23, RPS20, RPS19, RPS21, RPS15, RPS17, RPS18, RPS24
